Paper: PMC5130065
Gene lists read by software from the paper's tables and supplementary files (Rummagene). Names were converted to human gene symbols, whatever the organism studied; row order is not kept.

Column: f1000research-5-10097.nxml--Gene
Caption: available data from various cohorts to better assess natural fertility and azoospermia etiologies ( **Table 1**)  Recently reported human male infertility biomarkersACRV1PGDSPIPCAMPECM1LDHCLGALS3BPTEX101TKTL1
Genes (8): ACRV1, CAMP, ECM1, LDHC, LGALS3BP, PIP, TEX101, TKTL1
